Paper: PMC3493342
Gene lists read by software from the paper's tables and supplementary files (Rummagene). Names were converted to human gene symbols, whatever the organism studied; row order is not kept.

Column: 1743-422X-9-213.nxml--Gene; 1743-422X-9-213.pdf-7-Gene
Caption: Total RNA was extracted with Trizol® Reagent (Life Technologies, Cat # **1**)  List of primers for quantitative RT-PCRISG20ISG54ISG56RIG-IGAPDHIFN-βTLR7
Genes (6): IFIT1, RIGI, TLR7, IFIT2, ISG20, GAPDH
